Paper: PMC9263586
Gene lists read by software from the paper's tables and supplementary files (Rummagene). Names were converted to human gene symbols, whatever the organism studied; row order is not kept.

Column: Data_Sheet_1.docx-1-Biomarkers
Caption: no difference was observed in the severity of other symptoms between males and females (**Supplementary Table 1**)  Click here for additional data file
Genes (7): CXCL8 IL7 IL5 TNF IL6 IL10 IL4
